Paper: PMC9997661
Source: Rummagene, which extracts columns of genes from supplementary tables. Genes are given as human symbols even where the study used another organism, and not in the table's order.

Column: JCB_202206115_TableS2.xlsx-Sheet1-Gene_Symbol
Caption: were used to generate stable KD. The specific shRNA sequences used are shown in **Table S2**  shows non-screen RNAs used in this study  Click here for additional data file
Genes (5): ARF1, ARF3, CDH2, PSD, RAB11FIP4

Column: JCB_202206115_TableS1.xlsx-shRNAs-Gene_Symbol
Caption: library targeting all ARFs, GEFs, GAPs, and 72 known interactors (Fig. 1 C and **Table S1**)  shows shRNA library information and result from screen  Click here for additional data file
Genes (115): ACAP1, ACAP2, ACAP3, ADAP1, ADAP2, AGAP1, AGAP2, AGAP3, AGFG1, AGFG2, AP1B1, AP1G1, AP2M1, AP3B1, AP3D1, AP4M1, ARAP1, ARAP2, ARAP3, ARF1, ARF3, ARF4, ARF5, ARF6, ARFGAP1, ARFGAP2, ARFGAP3, ARFGEF1, ARFGEF2, ARFGEF3, ARFIP1, ARFIP2, ARHGAP21, ARRB1, ARRB2, ASAP1, ASAP2, ASAP3, ATP6V0C, CERT1, COPB1, COPG1, COPG2, CYTH1, CYTH2, CYTH3, CYTH4, ELMOD1, ELMOD2, ELMOD3, EXOC5, FBXO8, GBF1, GGA1, GGA2, GGA3, GIT1, GIT2, GOSR2, HERC1, IKBKG, IL6, IL6R, IL6ST, IQSEC1, IQSEC2, IQSEC3, ITSN1, KDELR1, MAPK8IP3, MICALL1, NCS1, NME1, PI4KB, PICK1, PIP5K1A, PIP5K1B, PIP5K1C, PLD1, PLD2, PLD3, PLEKHA3, PLEKHA8, PLIN2, PREB, PSD, PSD2, PSD3, PSD4, RAB11FIP1, RAB11FIP2, RAB11FIP3, RAB11FIP4, RAB11FIP5, RALA, RALB, RCHY1, SMAP1, SMAP2, SPAG9, STAT1, STAT3, STAT5A, STAT5B, TBC1D10A, TBC1D10B, TBC1D10C, TBC1D24, TBC1D3, TMED10, TMED2, UACA, USP6, USP9X, VEZT
